Paper: PMC4002480 (part 3 of 5)
Gene lists read by software from the paper's tables and supplementary files (Rummagene). Names were converted to human gene symbols, whatever the organism studied; row order is not kept.

Column: pone.0095987.s002.xlsx-NERKI_E2_Regulated_Genes-Unnamed_8
Genes (1327): AARS2, ABCC10, ABHD10, ABHD11, ABHD16B, ABHD17B, ABL2, ACAP3, ACBD4, ACOT7, ACSF3, ACTR1B, ACVR1B, ACVR2A, ADAMTS1, ADAMTS10, ADAMTS5, ADAMTS6, ADAT3, ADNP2, ADPRS, ADRA2A, AEBP2, AFTPH, AGER, AGRN, AGTR1, AHR, AIP, AKAP17A, AKIP1, AKIRIN1, AKR1A1, AKT1S1, ALDOA, ALG12, ALKBH6, ALS2, AMACR, AMDHD2, AMIGO1, AMIGO2, AMMECR1L, AMOT, ANKEF1, ANKRD34A, ANKRD37, ANKRD50, ANKRD52, ANKS3, ANXA6, AP1G2, AP2A1, AP2A2, AP2M1, AP5B1, AP5S1, AP5Z1, APBA3, APBB3, APEX2, APLP1, APRT, AREG, ARF1, ARHGAP29, ARHGDIA, ARHGEF1, ARID5B, ARL2, ARL4A, ARL5B, ARMC6, ARMCX1, ARMCX2, ARMCX5, ARPC4, ARRDC4, ARSA, ARSJ, ASB16, ASL, ASPHD1, ASPSCR1, ASXL1, ASXL2, ATF3, ATF5, ATF6B, ATN1, ATP13A1, ATP5F1D, ATXN2, ATXN2L, ATXN7, ATXN7L2, AURKB, B3GALT2, B3GALT6, B4GALT2, BACH1, BAG2, BAMBI, BASP1, BATF3, BAZ2A, BBC3, BBS12, BCAP31, BCL7B, BCS1L, BDNF, BET1L, BHLHE22, BICRA, BMP4, BRD10, BRD2, BRPF3, BSG, BTG1, BTG2, BYSL, C11orf87, C18orf21, C18orf54, C19orf25, C19orf44, C19orf47, C21orf58, C21orf91, C2CD2L, C2orf42, C2orf69, C3orf38, C3orf52, C6orf136, C8orf48, CABYR, CACNB1, CAD, CADM4, CALCOCO1, CALCRL, CAMTA2, CAPNS1, CAVIN3, CBLB, CC2D1A, CC2D1B, CCDC106, CCDC112, CCDC117, CCDC120, CCDC142, CCDC22, CCDC61, CCDC71, CCDC71L, CCDC8, CCDC85A, CCDC9, CCL2, CCN1, CCN2, CCNG2, CCNL1, CCNO, CCS, CD274, CDAN1, CDC37L1, CDC42EP2, CDK10, CDK16, CDK5RAP3, CDKN1A, CDKN2A, CDKN2B, CDR2, CEBPD, CENPC, CENPO, CENPT, CEP152, CEP164, CEP295, CERCAM, CGAS, CGREF1, CHAMP1, CHD1, CHD4, CHIC2, CHID1, CHLSN, CHMP6, CHPF2, CHST14, CHTF18, CIAO2B, CIAO3, CIC, CITED2, CLASRP, CLDN1, CLDN12, CLIP3, CLK2, CMTR2, CNN1, CNOT3, CNPY3, CNRIP1, CNTROB, COASY, COG8, COL5A1, COL5A3, COL6A1, COL6A2, COL7A1, COPE, COQ4, COQ8B, CPEB2, CPSF1, CPT2, CRAT, CREBZF, CROCC, CSKMT, CSNK1G2, CSTF1, CTAGE1, CTC1, CTTNBP2NL, CTU1, CUL7, CUTA, CWC22, CXCL1, CXCL8, CXXC1, CYB561A3, CYB561D1, CYB5R1, CYBA, CYBC1, CYC1, CYREN, CYTH2, D2HGDH, DAB2, DACT1, DAGLB, DAPK3, DBF4B, DBNL, DCAF1, DCAF15, DCBLD1, DCLK1, DCLRE1B, DDIT3, DDIT4L, DDRGK1, DDX11, DDX28, DDX31, DDX39A, DDX3X, DDX59, DEDD, DEDD2, DENND4B, DEPDC7, DHRS2, DHX30, DHX34, DIO2, DIPK2A, DIRAS3, DKK1, DLC1, DLG4, DMWD, DNAJB12, DNAJB4, DNAJB9, DNAJC27, DOP1A, DPH7, DPP3, DPP7, DRAM1, DRG2, DSE, DSEL, DTX2, DUS1L, DUS3L, DUSP16, DUSP4, DVL2, DYNLL1, DYRK1B, DYRK2, E2F1, E2F3, E2F7, E2F8, EBLN2, ECH1, ECSIT, EDN1, EEF1D, EFEMP2, EGFL7, EGR1, EHMT2, EIF3G, EIF4G1, ELAC2, ELOVL1, ELOVL4, EMC10, EML3, EMP3, ENAM, EPC2, EPN1, ERBB3, ERCC2, EREG, ERF, ERI3, ESR1, ESYT1, ETAA1, EXO1, EXO5, F2RL2, FAAP24, FADD, FAM110A, FAM110B, FAM111A, FAM111B, FAM117A, FAM174C, FAM3A, FAM53C, FAM76A, FAM76B, FANCF, FANCG, FANCM, FARSA, FASN, FASTK, FASTKD4, FBRS, FBXL12, FBXL14, FBXL5, FBXO10, FBXO11, FBXO30, FBXO38, FBXO46, FBXO5, FCSK, FERMT2, FGF2, FGF20, FGF5, FHIP1B, FHIP2B, FICD, FIGN, FILIP1L, FIZ1, FKBP2, FLRT2, FMN2, FNIP2, FOS, FOXG1, FOXN2, FOXRED1, FRMD6, FRS2, FSD1, FST, FUOM, FXR2, FZD1, FZD4, FZD8, FZR1, G6PC3, GAA, GADD45A, GADD45GIP1, GALE, GALK1, GAS1, GBP3, GBP5, GCNT1, GCSAM, GDF15, GGA1, GGA3, GGT7, GHDC, GIPC1, GLCCI1, GLMP, GLYCTK, GNAI1, GNAS, GNE, GORAB, GPAA1, GPANK1, GPN2, GPR176, GPR85, GRAMD1A, GRAMD2B, GRIN2D, GRK6, GRN, GRPR, GSK3A, GSTZ1, GTF2A1, GTF2B, GTF2E1, GTF2H4, GTPBP2, GTPBP6, H1-2, H2AC6, H2AX, H3C4, H3C6, HAS2, HBP1, HCFC1, HCFC2, HDAC10, HDAC9, HEATR6, HECA, HECTD3, HEMK2, HERPUD1, HEY1, HFE, HGS, HINFP, HIVEP1, HMGCR, HMGCS1, HNRNPDL, HNRNPL, HNRNPUL1, HOMER3, HPS4, HPS6, HROB, HSF2, HSPA1A, HSPBP1, HSPG2, HTR1B, HTRA2, ID1, ID4, IDH3G, IFIT2, IFNE, IFNGR2, IFRD1, IGFBP3, IKBKE, IKZF2, IL15, IL18, IL1B, IL7R, ILF3, INAFM1, INCENP, ING1, ING3, INHBA, INO80E, INSIG1, INTS1, INTS5, INTS6, IPMK, IQCC, IRF2BP1, IRS1, ISOC2, ITPA, ITPRID2, JAG1, JMJD4, JOSD2, JRKL, JUN, KAT5, KAT7, KBTBD2, KBTBD6, KBTBD7, KBTBD8, KCNJ8, KDM3A, KDM6B, KIF18B, KIFC1, KIFC3, KITLG, KLC2, KLC3, KLF5, KLF6, KLHL15, KLHL28, KLHL36, KLHL42, KRI1, KRTAP1-5, KRTCAP3, KTI12, LAMB2, LAMTOR2, LARP6, LASP1, LAYN, LCA5, LCMT2, LDLR, LEMD3, LENG8, LHPP, LHX9, LIG4, LIN54, LIX1L, LMNB2, LMO4, LPAR6, LPIN2, LRATD2, LRCH4, LRIF1, LRIG3, LRP1, LRRC4C, LRRC8C, LSM14B, LTBP4, LUC7L, LURAP1L, LYPD1, LYSMD3, LZTR1, MAB21L2, MACROD1, MAD1L1, MAGED1, MALT1, MAMDC4, MAMSTR, MAN2B1, MAN2C1, MAP1LC3A, MAP1S, MAP3K1, MAP3K10, MAP3K12, MAP4K2, MAPK12, MAPRE3, MARK2, MAST2, MAZ, MBD3, MBIP, MBLAC2, MBOAT7, MC4R, MCL1, MCM7, MCM9, MCPH1, MCRS1, MDM2, MED12, MED12L, MED16, MED17, MEGF6, MEGF8, MEN1, MEPCE, MEX3B, MEX3C, MFHAS1, MGP, MGRN1, MIB2, MIER1, MIER2, MIIP, MIMS1, MINK1, MIS12, MKX, MLF2, MLX, MLYCD, MMP19, MOGS, MOK, MON1B, MOSPD2, MPP3, MPST, MRC2, MRM1, MRPL2, MRPL41, MRPL53, MSANTD4, MSC, MTA1, MTCH1, MTG1, MTMR11, MTX1, MUL1, MUS81, MUTYH, MVD, MVP, MYLIP, MYO19, MYO1C, MYPOP, MZF1, MZT2B, N4BP1, NAA10, NAA40, NAA60, NAB1, NABP1, NADK, NAGK, NAGLU, NAP1L3, NAT14, NAV3, NCAPH2, NCDN, NDST2, NDUFS7, NECTIN3, NECTIN4, NELFB, NEURL4, NFATC4, NFE2L2, NFKB1, NFKBIL1, NFKBIZ, NFRKB, NFXL1, NFYA, NIPAL1, NIT1, NLK, NLRC5, NLRP10, NME2, NOB1, NOCT, NOG, NONO, NOP53, NOSIP, NPAS1, NPAT, NPRL3, NR1H2, NR2C2AP, NR2F1, NR2F2, NRBF2, NRDE2, NRG1, NRM, NRSN2, NT5C, NUDT22, NUP153, OBSL1, OCLN, OPA3, OSBP, OSBPL5, OSGIN2, OTUD1, P2RX4, P3H3, P4HB, P4HTM, PABIR1, PABPC1L, PABPC4L, PACS2, PAGR1, PALB2, PANK1, PAPOLG, PARP8, PATZ1, PBX2, PCDH18, PCDH9, PCDHGA9, PCDHGB5, PCGF2, PCIF1, PCNX3, PDCD7, PDE4B, PDE4D, PDE4DIP, PDLIM7, PEA15, PELI3, PELP1, PEX12, PEX16, PEX5, PFAS, PGBD1, PGGHG, PGLS, PHETA2, PHF1, PHF13, PHF23, PHLDA1, PHLPP1, PIAS4, PICK1, PIDD1, PIGO, PIGQ, PIGT, PIK3CG, PIK3R1, PILRB, PIN1, PIP4P1, PIP4P2, PISD, PITX2, PKN3, PLAUR, PLCXD2, PLD3, PLEKHG1, PLEKHH3, PLEKHJ1, PLEKHM1, PLK2, PLPP6, PLPPR2, PNKP, PNPLA6, PNPO, PNRC1, POFUT4, POGZ, POLD1, POLG, POLL, POLR1H, POLR3D, POLR3E, POLR3H, POM121C, POMGNT2, POMT2, PPIL2, PPP1R12C, PPP1R15A, PPP1R35, PPP2R3B, PPP2R5B, PPRC1, PRADC1, PRAG1, PRDM4, PRDM8, PRICKLE1, PRKAB1, PRKCSH, PRR12, PRR14, PRR14L, PRR15, PRR22, PRRC2A, PRX, PSAP, PTBP1, PTGER4, PTGS2, PTHLH, PTOV1, PTPN21, PTPN23, PTPRC, PTX3, PUF60, PURG, PWP2, PYCR2, PYGO2, QSOX1, QTRT1, R3HDM4, RAB11B, RAB30, RAB9A, RABEP2, RABGGTA, RAD23A, RANBP3, RANGAP1, RAP2B, RARG, RASSF9, RBM10, RBM15B, RBM19, RBM23, RBMXL1, RCAN1, RCL1, RCN3, RECQL4, RECQL5, REL, RELA, RELB, RELL2, RESF1, REST, REXO1, RFX1, RGMB, RGS2, RGS4, RHBDD2, RHBDD3, RHCE, RHOBTB1, RHOG, RICTOR, RIOK2, RIPK2, RLIG1, RMND5B, RND3, RNF111, RNF122, RNF123, RNF144B, RNF145, RNF146, RNF182, RNF25, RNF26, RNF41, RNH1, RNPEPL1, ROBO3, RPAP1, RPL13, RPL8, RPRD2, RPS14, RPS6KA4, RPUSD3, RRP12, RRP8, RSBN1, RSBN1L, RSRC2, RTKN, RTKN2, RUNX1, RUSF1, S1PR1, SACK1H, SALL2, SAMD1, SAMD4B, SAMTOR, SARS2, SAV1, SC5D, SCAF1, SCAMP2, SCAND3, SCRIB, SCRN2, SCYL3, SDR39U1, SERPINB2, SERPINB8, SERTAD1, SERTAD3, SERTAD4, SESN1, SESN2, SETD1A, SF1, SF3A2, SFI1, SGSM2, SGSM3, SH2B1, SH3RF1, SHARPIN, SHISA3, SHKBP1, SHOC2, SIGMAR1, SIM1, SIRT2, SIRT6, SKIC2, SLC12A4, SLC19A1, SLC22A17, SLC25A10, SLC25A35, SLC25A6, SLC27A4, SLC2A3, SLC2A4RG, SLC33A2, SLC35A2, SLC35A4, SLC35C1, SLC35G2, SLC37A4, SLC38A10, SLC38A2, SLC38A7, SLC39A1, SLC3A2, SLC43A3, SLC4A3, SLC52A2, SLC67A2, SLC75A1, SLFNL1, SLITRK5, SLX4, SMAD1, SMAP2, SMARCB1, SMIM29, SMURF1, SNAPC1, SNPH, SNRNP70, SNUPN, SNX16, SOCS2, SOCS6, SOX4, SP4, SPACA6, SPATA31H1, SPEG, SPHK2, SPIN3, SPINDOC, SPNS1, SPPL2B, SPRED3, SRA1, SRCAP, SSTR1, STARD13, STARD4, STAT2, STIM2, STK11IP, STK17B, STK36, STRN4, STX3, SUOX, SYDE1, SYDE2, SYNC, SZT2, TAB1, TAF10, TAF1A, TAF1C, TAF6, TAF6L, TAGLN, TAGLN2, TAOK2, TARBP2, TBC1D10B, TBC1D17, TBC1D22B, TBC1D25, TBCC, TBL3, TBPL1, TBX18, TCF25, TCHH, TCP11L1, TECPR2, TEDC1, TENT5A, TEP1, TET2, TEX264, TFAP2A, TFE3, TGFB1, TGFB1I1, TGFB2, THAP1, THBS1, THOC5, THSD1, TICRR, TIGD5, TIGD7, TIMM17B, TLCD5, TLE4, TLN1, TLNRD1, TLR4, TM4SF1, TMCC2, TMCO6, TMED3, TMED8, TMEM101, TMEM134, TMEM175, TMEM177, TMEM200A, TMEM205, TMEM214, TMEM217, TMEM222, TMEM39B, TMEM41A, TMEM47, TMEM70, TMEM94, TNFAIP8, TNFRSF11B, TNFSF4, TNFSF9, TOMM40, TOP3B, TOPORS, TOR2A, TOR3A, TP53I13, TP53INP1, TPGS1, TRAF2, TRAM1L1, TRAPPC14, TRAPPC5, TRIB2, TRIB3, TRIM27, TRIM28, TRIM3, TRIM38, TRIM39, TRIM41, TRIM45, TRIM68, TRIR, TRNP1, TRO, TROAP, TSC22D1, TSC22D2, TSLP, TSPAN4, TSPYL2, TTI2, TTLL4, TUBG1, TUBG2, TUBGCP2, TUT1, TWIST1, TXNIP, TXNRD1, TXNRD2, TYK2, TYSND1, U2AF2, UAP1, UBA1, UBA7, UBAC2, UBE2C, UBE2M, UBXN1, UBXN11, UCP2, USF3, USP19, USP21, USP42, USP43, UTP25, VAC14, VARS1, VASP, VCAM1, VEGFB, VEGFC, VKORC1, VMP1, VPS37C, WDCP, WDR24, WDR47, WDR62, WDR81, WDR89, WDR90, WNK4, WRAP53, WRNIP1, WWP2, XPC, XRCC1, YDJC, YIF1A, YIPF2, YJU2, YJU2B, YPEL4, ZBED11, ZBTB11, ZBTB12, ZBTB14, ZBTB17, ZBTB18, ZBTB22, ZBTB3, ZBTB34, ZBTB39, ZBTB41, ZBTB45, ZC3H10, ZC3H4, ZDBF2, ZDHHC12, ZDHHC16, ZFAT, ZFHX2, ZFHX4, ZFP64, ZFP82, ZFPL1, ZFPM2, ZFTA, ZFX, ZFYVE19, ZFYVE27, ZGPAT, ZIC1, ZKSCAN5, ZKSCAN7, ZMYM3, ZNF100, ZNF112, ZNF132, ZNF133, ZNF140, ZNF142, ZNF18, ZNF182, ZNF184, ZNF189, ZNF195, ZNF200, ZNF202, ZNF205, ZNF217, ZNF219, ZNF221, ZNF227, ZNF229, ZNF232, ZNF234, ZNF236, ZNF248, ZNF260, ZNF266, ZNF274, ZNF28, ZNF280B, ZNF280D, ZNF281, ZNF283, ZNF300, ZNF322, ZNF324, ZNF324B, ZNF335, ZNF337, ZNF343, ZNF347, ZNF365, ZNF384, ZNF430, ZNF431, ZNF432, ZNF438, ZNF445, ZNF45, ZNF470, ZNF473, ZNF48, ZNF485, ZNF500, ZNF507, ZNF512B, ZNF513, ZNF526, ZNF540, ZNF548, ZNF549, ZNF561, ZNF562, ZNF566, ZNF571, ZNF574, ZNF579, ZNF582, ZNF583, ZNF607, ZNF609, ZNF619, ZNF622, ZNF628, ZNF641, ZNF646, ZNF654, ZNF668, ZNF670, ZNF674, ZNF678, ZNF680, ZNF687, ZNF689, ZNF691, ZNF692, ZNF695, ZNF699, ZNF701, ZNF707, ZNF71, ZNF747, ZNF76, ZNF766, ZNF771, ZNF772, ZNF773, ZNF776, ZNF784, ZNF785, ZNF791, ZNF8, ZNF80, ZNF804A, ZNF821, ZNF829, ZNF85, ZNF850, ZNF865, ZNFX1, ZNHIT2, ZSCAN26, ZSWIM4, ZSWIM8, ZXDB, ZYX

Column: pone.0095987.s002.xlsx-NOER_E2_Regulated_Genes-Upregulated_with_Estrogen
Genes (1403): A4GALT, ABAT, ABCB9, ABCD1, ABCG2, ABHD17C, ABHD2, ABHD5, ABLIM3, ABTB2, ACADSB, ACBD5, ACER2, ACER3, ACKR3, ACSL1, ACSS1, ACTA1, ACTR2, ACTR6, ADA, ADAMTS14, ADAMTS15, ADAMTSL5, ADARB1, ADCK2, ADGRB2, ADGRE2, ADGRG1, ADGRG5, ADM2, ADORA2A, ADRA2B, ADRA2C, AFF1, AGAP3, AGPAT2, AGPAT4, AHDC1, AHNAK2, AHRR, AIF1L, AIRIM, AKAP1, AKAP5, AKAP8, AKNA, AKR7L, ALAD, ALAS1, ALDH1A3, ALDH3A2, ALKBH5, ALOXE3, ALPG, ALPL, ALPP, ALS2CL, ALX4, AMMECR1, AMOTL1, AMOTL2, AMPD3, AMZ1, ANGPTL2, ANGPTL4, ANKRD13A, ANKRD18B, ANKRD33B, ANKRD63, ANKZF1, ANO7, ANOS1, ANXA9, AP1S3, APLN, APOL6, APOLD1, APPL1, AQP1, AQP3, AQP5, ARC, ARF6, ARFGAP3, ARHGAP40, ARHGEF10L, ARHGEF16, ARHGEF18, ARID4A, ARID5A, ARK2N, ARL1, ARL4C, ARL8B, ARMC7, ARRB1, ARRDC2, ARSI, ASB13, ASB2, ASPNAT, ATF1, ATP13A2, ATP13A3, ATP1B1, ATP2A3, ATP2B4, AVPI1, B2M, B3GNT5, B3GNT7, B4GALT1, BAG1, BAG3, BAG5, BAHCC1, BAHD1, BAIAP2, BAIAP3, BCAR1, BCL10, BCL2L11, BCL3, BCL6, BCL7A, BCL9L, BCOR, BHLHE40, BHLHE41, BIK, BIN1, BLOC1S6, BMAL1, BMF, BMP1, BMP6, BMP8A, BMP8B, BMPR1A, BNC1, BNIP3L, BRCC3, BRD1, BRD3, BRD3OS, BRMS1, BRWD1, BTNL9, C11orf86, C11orf96, C14orf132, C1QTNF1, C1QTNF6, C1orf216, C22orf23, C22orf39, C2CD2, C2orf72, C3, C6orf132, C8orf58, C9orf72, CA12, CABLES1, CABLES2, CABP7, CACNA1G, CACNA1I, CALCOCO2, CALM1, CALM2, CALU, CAMK2N1, CAMKK1, CAMSAP1, CAPN2, CAPN5, CAPN7, CARD10, CARD9, CARHSP1, CASKIN1, CASKIN2, CASP3, CASP7, CASTOR1, CASZ1, CBARP, CBFA2T3, CBX4, CCDC136, CCDC138, CCDC85C, CCDC88B, CCDC88C, CCN4, CCN5, CCNC, CCND1, CCNE1, CCNJL, CCR7, CCSAP, CD1D, CD248, CD34, CD82, CD83, CD9, CDC34, CDC42EP4, CDCA4, CDK5, CDK5R1, CDKN1C, CDKN2AIP, CDKN2D, CDR2L, CDS2, CDT1, CDX1, CDX2, CEBPA, CEBPB, CEBPG, CENPK, CENPU, CEP104, CEP20, CEP70, CERK, CFAP184, CGNL1, CHAC1, CHD7, CHD9, CHKA, CHPT1, CHRM4, CHST1, CHST15, CHST2, CHST8, CHSY1, CILP2, CISH, CKB, CLCF1, CLCN2, CLCN4, CLCNKA, CLDN4, CLIC4, CLK4, CLMP, CLN5, CLN8, CMKLR1, CNNM4, COA8, COL16A1, COMP, CORO6, COX6B2, COX7A2L, CPEB4, CPT1A, CPTP, CPZ, CRABP2, CRACR2B, CRAMP1, CRB2, CREB3L3, CRIPT, CRISPLD2, CRKL, CRLF1, CSF1, CSTB, CTRL, CTSZ, CUEDC1, CX3CL1, CXCL14, CXXC5, CYGB, CYP1A1, CYP1B1, CYP26B1, CYP27B1, CYP2S1, CYP51A1, CYTH1, CYTH4, DAB2IP, DAGLA, DAPK2, DAXX, DCUN1D2, DDA1, DDX17, DDX5, DENND2A, DENND3, DEPP1, DGKD, DGKE, DHRS3, DIPK1B, DIRAS1, DIXDC1, DLK2, DLL1, DLL4, DLX1, DLX3, DLX5, DLX6, DNASE1L2, DNMBP, DOK4, DOK7, DOT1L, DPM1, DRAM2, DTX1, DUSP2, DUSP7, DUSP9, DVL1, DYNLT3, DYRK1A, EBF2, EBF3, EBPL, ECEL1, EDN2, EEF1AKMT2, EEF1AKMT3, EEIG1, EEPD1, EFNA2, EFNA3, EFNB1, EGR3, EHD1, EHD4, ELAVL3, ELF1, ELF3, ELFN2, ELL, ELMOD2, ELOVL6, ELP5, EMC8, EME2, EML1, EMP2, ENAH, ENDOD1, ENG, ENTPD2, EPAS1, EPB41L1, EPHA2, EPHB3, EPOP, EPS15, ERCC6, ERRFI1, ESRRA, ETS2, EVPL, F12, FABP3, FAHD1, FAM107B, FAM167A, FAM169A, FAM222A, FAM43A, FAM43B, FAM78A, FAM89B, FBXO31, FBXO34, FCMR, FGF18, FGF19, FGF21, FGF4, FGF8, FGFR1, FGFR3, FHDC1, FHL2, FIGNL2, FJX1, FKBP4, FKBP5, FLI1, FLYWCH1, FMNL1, FOSL2, FOXA1, FOXC2, FOXD2, FOXE3, FOXJ1, FOXK1, FOXL2, FOXO1, FOXP4, FOXS1, FRMD8, FUT4, FUT7, G0S2, GADD45B, GALNT1, GALNT7, GATA2, GATA5, GATA6, GATAD2A, GBA2, GCC1, GCH1, GDPD3, GDPD5, GEM, GFAP, GFI1, GFPT2, GGCT, GGT5, GID4, GID8, GIPC3, GIT2, GLMN, GLRX5, GLTP, GLUD1, GLUD2, GM2A, GNA13, GNG12, GORASP1, GPATCH11, GPER1, GPR132, GPR157, GPR20, GPRC5C, GPRIN1, GPRIN2, GPSM2, GREM1, GRHL1, GRK2, GRK5, GRPEL1, GSDMB, GSE1, GSKIP, GTF2H3, GZF1, HACD2, HAMP, HAP1, HAPLN4, HAPSTR1, HASPIN, HAUS3, HBA1, HCN4, HEBP2, HEG1, HES1, HES6, HES7, HEXIM1, HEYL, HIC1, HID1, HIF1A, HJURP, HK1, HKDC1, HMGB1, HMOX1, HNRNPH1, HOXA10, HOXA11, HOXA5, HOXA6, HOXA7, HOXA9, HOXC10, HOXC11, HOXD1, HOXD10, HOXD11, HOXD13, HOXD8, HOXD9, HPCAL1, HPCAL4, HPS3, HR, HRH3, HS3ST6, HS6ST1, HSD11B2, HSP90AB1, HSPA2, HSPB7, HSPB8, ICAM1, ICAM5, ICOSLG, IDH1, IDH3A, IER3IP1, IER5L, IFFO1, IFFO2, IGDCC3, IGFBP4, IGLON5, IHH, IL11, IL12A, IL16, IL17RB, IL2RB, IL4R, INHBB, INSYN1, INSYN2B, IP6K3, IQCE, IQSEC1, IQSEC2, IQSEC3, IRF1, IRF2, IRF2BPL, IRF4, IRGQ, IRS2, IRX3, IRX4, IRX5, ISCA1, ISL2, ISLR2, ITGA1, ITGB8, ITPK1, ITPKB, ITPR3, ITPRIP, IVL, JADE2, JAG2, JAK1, JMJD6, JUNB, JUND, JUP, KANK2, KBTBD11, KCNF1, KCNG3, KCNH2, KCNH3, KCNJ12, KCNJ4, KCNK13, KCNK3, KCNK6, KCNMA1, KCNN1, KCTD11, KCTD21, KCTD5, KCTD6, KDM2A, KDM2B, KDM7A, KGD4, KHK, KIAA0513, KIAA1671, KIF1A, KIF21A, KIF21B, KIF26A, KIF3C, KIF5A, KLF10, KLF13, KLF3, KLF4, KLF9, KLHDC8B, KLHL11, KLHL21, KLHL25, KLHL26, KMT5A, KRT13, KSR1, LAPTM5, LBH, LDB1, LDLRAP1, LFNG, LGALS4, LHFPL2, LHX1, LHX2, LHX6, LIFR, LIMS1, LLGL2, LMO2, LONRF2, LOXL4, LPCAT1, LPGAT1, LPIN1, LRIG1, LRP11, LRP8, LRRC15, LRRC2, LRRC32, LRRC58, LRRC8E, LRRFIP1, LTF, LY6K, LZTS1, LZTS2, MADD, MAFA, MAFB, MAFF, MAFK, MANEAL, MAP1LC3B, MAP2K1, MAP3K9, MAP6D1, MAP7D3, MAPK8, MAPKAPK2, MARCKSL1, MAST3, MAT2A, MATCAP1, MATN1, MATN3, MBD4, MBOAT1, MBP, MCFD2, MCRIP2, MDFIC, MDGA1, MED26, MEDAG, MEF2A, MEF2D, MEGF9, MEOX1, METRNL, MFNG, MFSD12, MFSD8, MGARP, MGAT3, MID1IP1, MIDEAS, MIDN, MIEF1, MIEF2, MIER3, MINAR1, MINDY1, MIOX, MITD1, MKNK2, MLLT11, MLXIP, MMP11, MMP15, MMRN2, MN1, MOAP1, MOSPD1, MPC1, MPIG6B, MRAS, MRGPRF, MRPS17, MSL1, MSX1, MSX2, MT1A, MT1X, MT2A, MTHFR, MTMR10, MTSS2, MTURN, MUC21, MXD1, MXD3, MYB, MYBL1, MYO18A, MYOZ3, MYRF, MYT1L, MYZAP, N4BP3, NAB2, NACC2, NANOS1, NAP1L4, NATD1, NBPF3, NCBP3, NCOR2, NCS1, NDST1, NECTIN1, NEK6, NET1, NFATC1, NFATC3, NFE2L3, NFKBIA, NFKBIE, NFS1, NGF, NGFR, NHERF1, NHERF2, NHLH1, NINJ1, NIPAL3, NKAIN1, NKD1, NKPD1, NKX2-3, NKX3-1, NMT2, NODAL, NOL4L, NOL9, NOP14, NOTCH1, NOTUM, NPPC, NPR2, NPR3, NPTX1, NPTXR, NR0B2, NR1D1, NR2F6, NR4A3, NR5A1, NRARP, NRIP1, NRP1, NRP2, NSA2, NSDHL, NSG1, NT5C1A, NT5DC3, NTRK1, NUAK1, NUB1, NUDT16L1, NUFIP2, NXNL2, NXPH3, NXPH4, NXT1, NYAP1, OAT, OGFR, OPRL1, ORC6, ORMDL3, OSBPL2, OSBPL3, OSBPL9, OSGIN1, OSR2, OTOF, OTUB2, OTUD7B, OTULINL, OVOL1, OXCT2, OXT, P2RX1, P2RY2, P2RY6, PACSIN3, PADI2, PAFAH1B2, PAK6, PALM3, PAPSS2, PASK, PBK, PCDH1, PCED1A, PCGF5, PCK1, PCTP, PCYOX1, PDE2A, PDGFA, PDGFB, PDGFRA, PDLIM2, PDLIM4, PDPR, PDXK, PDXP, PER2, PERP, PFKFB3, PFKFB4, PGAP4, PGBD3, PGF, PGLYRP2, PHC2, PHETA1, PHF10, PHLDA2, PHOSPHO1, PI4K2A, PIK3AP1, PIK3R3, PIKFYVE, PIM1, PIM3, PIP5K1C, PITPNA, PITX1, PITX3, PIWIL4, PKDCC, PLA2G15, PLAU, PLCB2, PLCD3, PLCL2, PLCXD1, PLD2, PLD6, PLEKHA2, PLEKHG3, PLEKHO2, PLIN2, PLK3, PLK5, PLXNA2, PLXND1, PMEPA1, PMP22, PNMA1, PNPLA2, PNPLA3, PODXL, POGK, POGLUT2, POLR1C, POLR1G, POLR2A, POU2F1, PPARA, PPARGC1B, PPIF, PPM1J, PPP1R12B, PPP1R13B, PPP1R16B, PPP1R3C, PPP1R3G, PPP1R7, PPP1R9B, PPP3CC, PPTC7, PRDM11, PRDM6, PRELID3B, PRIMA1, PRKAG2, PRKCD, PRKCE, PRKCH, PRPS1, PRR35, PRR5L, PRUNE1, PRXL2B, PSMC6, PTGES, PTGR3, PTH1R, PTMA, PTPN1, PTPRE, PTPRH, PTS, PTTG1IP, PVALEF, PWWP2A, PWWP2B, PXK, PXYLP1, RAB11FIP1, RAB11FIP2, RAB11FIP4, RAB20, RAB31, RAB36, RAB37, RAB40C, RAC2, RAD9A, RAET1G, RAG1, RAI1, RALA, RALB, RALGDS, RALGPS2, RAPGEFL1, RARA, RASA2, RASA3, RASD1, RASD2, RASGRP1, RASL11A, RASL12, RASSF2, RASSF3, RASSF4, RASSF5, RBBP6, RBIS, RBM24, RBP4, RCN2, RCOR1, RCOR3, RELT, RET, RFLNB, RGS10, RGS19, RGS3, RHBDL1, RHBDL3, RHOA, RHOB, RHOBTB3, RHOF, RHOQ, RHOV, RHPN2, RIN1, RIOK3, RIPK4, RMC1, RMND5A, RND1, RNF103, RNF14, RNF141, RNF152, RNF19B, RNF223, RNF4, RNF44, RPL5, RPL6, RPL7, RPRD1A, RPS4X, RPS6, RPS6KL1, RREB1, RRM2, RRP1B, RRP9, RSL24D1, RTL10, RTN4R, RTN4RL1, RUNX3, RWDD4, RXRA, S1PR2, S1PR3, S1PR5, SAA1, SACK1G, SACM1L, SAP30L, SAPCD2, SAR1B, SAT2, SATB2, SBK1, SBNO2, SCAF4, SCARF1, SCD, SCN1B, SCNN1A, SDC1, SDC3, SDC4, SDHD, SDS, SEC14L2, SEH1L, SELENOT, SEMA3B, SEMA3F, SEMA3G, SEMA4B, SEMA4C, SEMA4D, SEMA6B, SEMA7A, SERPINA1, SERPINB6, SERPINB9, SET, SETD1B, SFRP1, SH2B2, SH2D3C, SH2D5, SH2D7, SH3BGRL, SH3BP1, SH3BP2, SH3BP5, SH3PXD2A, SH3TC1, SHB, SHC3, SHISA2, SHISA7, SHISAL1, SHOX, SIAH2, SIK1, SIN3B, SIRPA, SIRT7, SIX1, SIX2, SIX4, SKI, SLBP, SLC10A3, SLC11A2, SLC16A1, SLC16A6, SLC17A7, SLC22A3, SLC22A4, SLC22A5, SLC25A1, SLC25A12, SLC25A22, SLC25A24, SLC25A37, SLC25A42, SLC26A6, SLC2A1, SLC2A11, SLC30A4, SLC34A2, SLC35D2, SLC35F6, SLC37A1, SLC37A3, SLC39A14, SLC43A2, SLC44A1, SLC45A1, SLC45A3, SLC45A4, SLC4A11, SLC5A10, SLC6A6, SLC6A8, SLC7A4, SLC7A5, SLC7A6, SLC8B1, SLC9A1, SLCO4A1, SLFN5, SMAD3, SMAD7, SMIM10, SMIM3, SMOX, SMTNL2, SNAI1, SNAI2, SNAPC2, SNCAIP, SNCB, SNN, SNRK, SNRPA1, SNRPD1, SNRPF, SNX24, SNX33, SNX4, SNX9, SOCS1, SOCS3, SORBS3, SOX11, SOX18, SOX7, SOX8, SOX9, SPACDR, SPATA13, SPATA2L, SPECC1, SPNS2, SPOCD1, SPON2, SPRED2, SPSB1, SPTBN1, SRC, SREBF1, SRRM3, SRSF8, SRXN1, SS18L2, SSBP3, SSH1, SSTR5, ST3GAL1, ST6GALNAC4, STAB1, STAC, STARD10, STARD5, STC1, STC2, STING1, STK11, STK24, STMN3, STMP1, STX16, STX1A, SUGP1, SUMO1, SUSD2, SUSD6, SYNE3, SYNGR1, SYNJ2, SYNJ2BP, SYNM, SYNPO, SYPL1, SYT12, SYT7, TACC1, TACC2, TACR2, TADA2B, TAMALIN, TANGO2, TAOK3, TARS3, TAS1R1, TATDN1, TBC1D10A, TBKBP1, TBX1, TBX15, TBX2, TBX21, TBX3, TBX5, TBXA2R, TCAP, TCF7, TCF7L2, TCFL5, TEF, TEKTIP1, TESK1, TEX2, TFAP2C, TFCP2L1, TFDP2, TFEB, TGFA, TGFBR3, TGM2, TH, THBD, THBS2, THEM4, THRA, TIA1, TIAM1, TICAM1, TIFA, TIGD3, TIMM17A, TIMP2, TIMP3, TJP1, TLCD3A, TLE1, TLE3, TLR2, TLR9, TMC6, TMCC3, TMEM120B, TMEM121B, TMEM131L, TMEM150A, TMEM200B, TMEM50B, TMEM52, TMEM64, TMEM92, TMIE, TMSB4X, TMT1B, TMUB1, TNFAIP2, TNFRSF11A, TNFRSF19, TNFRSF1A, TNFRSF1B, TNIP1, TNK1, TNK2, TOB1, TOB2, TOGARAM2, TOP2A, TOR1AIP1, TP53BP2, TP53I11, TPPP, TPRA1, TPRG1L, TPRKB, TPRN, TRAF1, TRAPPC6B, TREH, TRIM11, TRIM25, TRIM47, TRIM62, TRIM7, TRIM8, TRPA1, TRPC6, TSC1, TSC22D3, TSEN54, TSHZ1, TSKU, TSLIG1, TSPAN14, TTC23, TTC7A, TUBA4A, TUBB1, TUBB2B, TWF2, TWIST2, UAP1L1, UBA3, UBE2R2, UBE2V2, UBL3, UBL4A, UBTD2, UBXN2A, ULBP1, ULK1, UNC119, UNC93B1, UNKL, UPF1, UQCC4, USH1G, USP12, USP2, USP35, USP7, USPL1, UXS1, VASH1, VASN, VCPIP1, VEGFA, VEZF1, VIPR1, VPS26C, VSIG10, VSIR, VSX2, WBP4, WDR43, WDR53, WDR82, WFIKKN2, WNT11, WNT16, WNT4, WNT7B, WNT9A, YPEL2, YTHDF1, ZBED4, ZBTB1, ZBTB21, ZBTB38, ZBTB4, ZBTB42, ZBTB43, ZBTB46, ZBTB48, ZBTB7A, ZBTB7B, ZC2HC1C, ZC3H12A, ZCCHC10, ZCCHC14, ZCCHC2, ZCCHC24, ZCCHC8, ZFP36, ZFP36L2, ZKSCAN2, ZMIZ1, ZMYM5, ZMYND11, ZNF174, ZNF185, ZNF251, ZNF267, ZNF296, ZNF354B, ZNF367, ZNF395, ZNF436, ZNF441, ZNF469, ZNF488, ZNF629, ZNF669, ZNF703, ZNF792, ZNF823, ZNRF1, ZSCAN2, ZYG11A
